Source: Rummagene, which extracts columns of genes from supplementary tables. Genes are given as human symbols even where the study used another organism, and not in the table's order.

Genes (7): CD59, C7, C5, C6, C4A, C3, C9
Column: 1742-2094-5-26.nxml--Unnamed_0
Caption: Expression of C**1**  Sequences of primers used for rt-PCRC1qC3C4C5C6C7C9CD59CrryGADPH

Paper: PMC2443364
